Paper: PMC6309631
Gene lists read by software from the paper's tables and supplementary files (Rummagene). Names were converted to human gene symbols, whatever the organism studied; row order is not kept.

Column: v1.xml-Table_2-Unnamed_0
Genes (5): HAVCR1, IL18, CHI3L1, ACR, CCL2
